Paper: PMC4050184
Source: Rummagene, which extracts columns of genes from supplementary tables. Genes are given as human symbols even where the study used another organism, and not in the table's order.

Column: mmc1.xlsx-Sheet1-Unnamed_4
Caption: Supplementary Table 1Altered mRNA expression profile of EV71 infected and non-infected control colorectal cells, HT29
Genes (550): RASD1 PAQR8 PPP2R3B G2E3 ZNF493 RASGRP4 BRIP1 GUCA1B ADRA1A WDFY1 PBX1 OTUD3 TNFRSF10D PMAIP1 CEP85L DNAJC30 HEPHL1 ENPP5 NR2C2 ZNF678 ZNF41 SYT10 GOSR1 SLC60A1 WNT5A OGA GNE RNASE9 EPM2AIP1 GDI1 CDKN1C ARHGAP21 DNAH2 IL17RD PAPOLB FAM171A1 CREBRF OR5W2 TNRC6B RCOR3 PIK3R3 ZC3HAV1L EIF4G1 RIOK3 PCM1 GXYLT1 HYOU1 AGBL2 MMP13 NGFR SLC23A1 RAB26 NR5A2 FAM168B ATG2B ZFP62 TNFRSF10C GK P2RX4 FABP12 PPP1CC XIAP TSLP ZNF433 CYP4F8 KIN B4GALT6 ANKUB1 PTPRM ZNF780A RAPGEF6 CCNG2 ULBP3 TMEM31 ICAM2 ZNF668 PNMA3 KLHL41 PPP1R16B SNRNP48 F5 FERMT1 EZR RNF170 MBNL2 PDZRN4 ATP2A3 FAABTP CXCL3 HAUS6 RXRB GPR176 MED25 RPL34 SLC26A2 CCSER2 FRK ISG20 OR3A2 TAF13 OSCP1 CXCL2 CDK19 DIS3L2 PIP4K2B CIMAP1B EFHC1 HOPX SERPINA1 DHRS11 DPH5 PI16 RFX3 ZFYVE26 TMEM106B GLS SOST LCK BTNL2 USP53 AKAP12 IL16 TMT1A PABPC5 FIGLA PBOV1 ST6GALNAC1 FANCF GRPEL2 XAGE3 ACVR1C SLC16A6 CYP2U1 ZNF222 AKAP7 NUP160 ATAT1 ARG2 DGKH RLIM ADM DNAJC28 ASTN2 DENND1C SKIL PEX19 KRT12 CPXM2 CLEC4C NLRP1 IQGAP1 RIF1 PHIP TLDC2 PDK4 GABRP PTBP2 RBM33 IFT22 FAT3 ABAT TRPV3 INPP5D BBS9 GAS1 ANKFY1 PSME4 SMC2 ATP8A1 NKX2-3 PTPRF ARPP19 NEB ZFC3H1 TTYH2 ZNF655 OPN5 KLF7 SLC22A23 IGSF10 ZNF527 CCNT2 TIPARP PLEKHF2 CEP97 PTPN21 DUSP1 MTUS1 PRKAA1 LRRK1 ZNF44 CCL21 UROD MIER1 PAQR6 PRRG4 CADPS PNPLA6 REDIC1 RHOBTB1 NOX1 MMP25 TMEM17 NUPR1 PLEKHB1 RAB30 KNL1 RSRP1 ARHGEF12 KLF10 ZNF362 APBB2 IKZF5 PKNOX2 CSNK1G1 GPCPD1 ZCCHC2 MRPL50 NOX4 ADGRF3 KCTD11 BCL2L11 ASAH1 ASXL1 DEPTOR WASF2 FUT6 ZNF442 KCTD12 JMY PDZK1IP1 EGR1 REG4 CHD9 CLASP1 TPST1 TOGARAM1 CCDC126 ZNF217 KLF11 CHI3L2 PLAAT4 SCN1B LMAN1L IREB2 TMEM192 BEND7 TBC1D30 GIGYF2 ENDOG FGD4 MAX PCID2 SMARCE1 ACTA2 RENBP SPATA6L FAM171A2 KIF1A H2AC7 VAV3 RUSF1 RCAN2 ZNF441 UFL1 SMIM13 KLF6 KIF3C YOD1 NEK11 NDRG1 STK17B TXNIP SS18L1 PAN3 LIPH FCGBP UBXN7 SLC3A1 ATP1B4 SPIN4 DPPA4 GPAT2 BTG4 TNFSF4 ZNF451 GOLGA2 NRG4 LTBP2 NEURL2 DNAJC24 SMPDL3B SLC25A27 ROR2 EDIL3 TENT4A ORAI3 LURAP1L HNF1B ANG ITGB4 ATRX WASL ARRDC3 SCAMP1 ANXA13 TNNT1 DLEC1 PPTC7 SYCE1 IVNS1ABP PIGR SIK1 EFHC2 ADM2 CMKLR1 CCN1 HADHA SPINK6 GADD45B NRK DISP3 TFF3 RICTOR EHBP1 KBTBD3 QPRT TUBB8 CLCA4 AGFG2 DCAF12 TNFAIP3 SPMIP4 VARS1 FAR1 KRCC1 RAB27A KLHDC10 CBFA2T3 GEMIN8 GNA14 KLF14 CCDC80 INTU LPIN3 OR5H6 FOS RASL11A AP4M1 CCSER1 DRC11 FAF2 LPXN ITGAV ZFYVE16 OR13C8 RND3 PQBP1 COLGALT2 CHMP1A ADCY7 ZFP3 KLHL24 HES6 SMC5 SLC16A14 HECTD2 QTRT2 MCL1 IL33R CLK1 SESTD1 HDAC8 ZBTB21 POMT1 TGFB1 MVP MTF2 RAMP1 ZNF791 SPATS2L ALS2 KCNMB2 PCBP2 GRIP2 NEURL1B IFNB1 CALD1 KLHL28 GLIS3 B3GALT5 ZNF844 SRSF5 BLNK HBEGF YPEL1 SIRT6 LIMA1 DOCK11 NALF1 PAFAH1B1 SACK1B BAK1 MDC1 DMAC1 SLFN5 EHF CFAP298 SPMIP6 DDIT4 SLC14A1 SCUBE1 TSPOAP1 SLC47A1 CCDC71L OLFML2B MT1G CCN2 ARRDC4 PHF20 PROSER3 IFIT2 MAOA HLA-DMB ADGRA1 PRDM1 MYO18A ASS1 BTG2 CENPF PIGZ BANK1 RASSF10 GPT ID2 CCDC159 AIF1 CNRIP1 B3GALT4 SPINK1 AFF1 ARK2C OR4A15 OR51E1 POMK PFAS RAD51C KAT2B ZBTB5 TWIST2 MED13 PFN1 GAB1 SPMIP10 PHC3 KLHL11 XRN2 RNASE4 HEPACAM2 ADAMTS14 KCNQ5 HECW2 IRAK1BP1 MEGF8 ZNF367 TAF1L KIF27 DCST1 LPAR4 OR51E2 CEACAM1 JMJD6 CAMLG AGGF1 UVRAG ZNF76 FZD2 LSM14B CACNA1D ATP7B GOLGA8A TSPYL5 ACKR1 ARL5B GLRX3 PTPRG PIGP ARK2N ZNF28 SEC31B TRPS1 CDKN2AIP GALNT15 SECISBP2 PAPSS2 ZKSCAN1 BTN1A1 FKBP14 TESMIN RPS6KA2 HTRA2 HACD1 FSD1L ZNF532 STAR CAPS PRELID2 TNRC6A HSD3B1 BNIP3L CHODL ADH1C FAM229B SNX5 SMAD4 DCHS2 IFNL1 MYLIP SOX17 MPZL3 DCP2 ANKRD12 VWA2 ST7L SOWAHB PDPK1 NR4A2 PHF3 ANKRD16 TTYH1 PIM1 FNIP1 LARP6 L3MBTL1 SH3GLB2 FOXC2 RC3H1 GRID2IP TUBA1A GIPC3 MID1 EMG1 SUCNR1 ZSCAN18 SLC25A23 GLDN GPC2 GH1 WAPL PTBP3
